Paper: PMC12008306
Gene lists read by software from the paper's tables and supplementary files (Rummagene). Names were converted to human gene symbols, whatever the organism studied; row order is not kept.

Column: 42003_2025_7887_MOESM1_ESM.pdf-47-PTN
Genes (11): LIFR RNASE2 GRN CRYGC PROS1 MIF NAMPT TNFSF12 VEGFA ENHO PSAP
